Paper: PMC12188632
Source: Rummagene, which extracts columns of genes from supplementary tables. Genes are given as human symbols even where the study used another organism, and not in the table's order.

Column: sc5c01598_si_001.pdf-0-S5
Genes (10): RPS13 RPS17 RPS18 RPS21 RPS23 RPS24 RPS25 RPS26 RPS27 RPS5
